Paper: PMC5434213
Source: Rummagene, which extracts columns of genes from supplementary tables. Genes are given as human symbols even where the study used another organism, and not in the table's order.

Column: kosfa-37-264.nxml--Production_Systems_farms
Caption: As shown in **Table 9**  The raw datas of changes in somatic cell count (SCC) values of conventional and organic milk relating to milk collecting period (x1000, cell/mL)DecemberC1C2C3C4C5C6C7C8C9
Genes (7): C2, C3, C4A, C5, C6, C7, C9
